Paper: PMC12223280
Source: Rummagene, which extracts columns of genes from supplementary tables. Genes are given as human symbols even where the study used another organism, and not in the table's order.

Column: 41598_2025_1928_MOESM1_ESM.xlsx-Table_SI_3-Unnamed_4
Genes (8): ASTL CD1A DMD DVL1 MC3R MC5R MT3 MT4
